Gene lists read by software from the paper's tables and supplementary files (Rummagene). Names were converted to human gene symbols, whatever the organism studied; row order is not kept.

Genes (476): EGFR, VMAC, CSPG5, CSNK1E, TESK2, SERPINE3, TUBA1B, NT5C1A, TAL1, ABTB1, DNAJA1, BEND7, TTLL3, ING1, HEPACAM2, RPS6KA1, GUCY1A1, RUMY4, MSI1, FZD4, MAST3, RAB40A, PYROXD2, ZNF713, TVP23C-CDRT4, VWC2, BCL2A1, USP17L12, CCL20, XAGE2, GRM4, LDHC, SPDYA, AMT, PTPRCAP, CYP1B1, CERS1, USP17L4, TRAF1, ASB11, THYN1, ZNF117, PLA2G12B, HPX, FAM167B, MTCL2, ZNF80, CAPS2, NCK2, SPEF2, CRB2, CENPL, TRNAU1AP, RDM1, HPN, GLUL, TBC1D9, SLC4A9, SMIM10, KCNK5, NPIPB6, XYLT2, RAB30, METTL26, KCNK3, LGI2, TLE2, BEST3, FNDC7, ARMC2, ZNF763, NDST1, FN1, PPIL6, ZNF843, FBXO44, PCYOX1L, FXR1, TNFSF12-TNFSF13, MID1IP1, KDM3A, NECTIN1, OR52I1, LRRCC1, PYGM, ZFHX2, RGS9BP, IL17RD, DUOX1, LIPA, SPINK4, OR5AU1, ZNF34, UPK1A, GRIN2C, SLC26A6, MEX3A, LAMB3, ALDH7A1, TCL1B, NDUFA3, LHCGR, PTTG2, IFI27L2, RDH5, RFX8, GALM, DDO, SAMD1, ANKRD10, DNAJB4, EPHX1, MUC15, MAFA, FGFR3, MADCAM1, UBXN10, PIK3R6, ZNF517, PAQR6, G0S2, VCAN, RPL36A, TULP4, IFNGR2, HSF2BP, POLL, CCNE2, FCGR1A, RALGDS, ESAM, CCDC9, C9orf57, AMIGO3, OST4, RPA3, ABCD2, PIH1D2, GRIP2, NAALAD2, POMT1, TTC9, MKNK1, LDAH, CDK18, POLR1F, SNAP25, ARHGAP6, KBTBD2, SACK1E, ARL11, APLN, DEDD2, ARRDC3, MRAP, ATP13A4, PRDM7, FOXP2, TRIP13, PDZK1IP1, DCLK2, CMTM2, CRADD, S100A4, TGM6, RPL26, TEX15, PLAAT2, RSPH10B, SHISA4, LYG2, KIT, CC2D2A, SPATA7, OCA2, CENPP, ANKRD36, SAMHD1, ENAH, UPP1, PCDHB3, NCAN, KLHL24, DOCK10, THSD1, EVL, SKOR1, ALK, IL11, SLC2A11, SCAI, NR3C2, CELF6, NUP62CL, PDX1, MIER2, CTAGE9, OAF, GYPC, ASPNAT, RSPH10B2, QRFP, IL31, AGR2, HCLS1, LAMC1, CNNM1, IFFO1, TNK1, LIMS3, ARID4A, SLC25A25, POF1B, PLEKHG5, PATL2, MAP3K15, RPL29, CCDC163, USP17L11, YIPF2, ADH4, VWC2L, CACYBP, ZNF684, JOSD2, CHAD, GLI1, KIF13A, KCP, FAM124A, NSUN7, CCDC136, SPINK9, POLG2, CRIP1, TSC22D2, SH3BGRL, BAZ2B, SEMA7A, SOX30, CPVL, COL18A1, TCF12, KCNJ5, SEMA5A, USP17L19, ASCL1, TRAPPC1, SYT14, WDR54, MGARP, SLC22A11, ARHGEF10L, BCO1, MGAT5, GPBP1, IQCN, POU1F1, MLC1, NUDT2, S100A1, H1-2, TARBP1, ITIH1, JUND, PIGK, AFP, TINAGL1, HESX1, FAM228A, CACNG2, BNIP3L, PNPLA3, ACAP1, PCDH17, FSIP2, ECM2, SLC8A2, SLC2A4RG, ENTPD8, RNLS, HNRNPU, UCN2, MROH6, GPRC5C, RHOF, MPV17L, GPR173, PLA2G10, MTFR2, ANKRD24, ACADS, PACS2, CHRD, MINDY1, ZDHHC15, SENP7, PCDHB9, TMEM150C, SLC10A4, SPDYE8, TCP1, TGFB1, HSPA4L, ZSCAN1, EPB41L4A, LOXL2, TBC1D10A, KLHL26, MIF, AP1S2, HYDIN, RCN3, DBNDD1, RPS14, ZNF208, NYAP1, ATP5MGL, LEF1, STARD9, HOMER1, MAML2, CYB5R5, PNPLA5, IFNLR1, KLHDC3, PTPRF, SPTBN1, FAM171A1, ME3, INTS6, NNT, ZSCAN31, MAGEE2, LRRC37A3, MAMDC4, DHRS12, HS3ST3A1, ATXN7L1, IQCJ-SCHIP1, CCDC170, GSTM4, COX7C, IGFLR1, UROC1, THAP8, KCTD14, C2orf92, PEDS1, YIF1B, DDX43, SPATA12, UGT3A2, NTF4, BBLN, MAP1LC3A, CCDC190, RWDD2A, MYL2, ANKRD34A, HDX, GAL3ST4, FCHSD1, TOGARAM2, MGAT4A, SIGLEC11, POLD4, HS6ST2, TIMM29, MBLAC2, KLHL25, VANGL2, RNF122, TUBA1A, FZD5, RPS6KL1, TRIM43, CDK17, MAGI1, TEDC1, CAMK1G, LRRC24, CXCL9, GPD1L, RHOV, RPL31, PRR19, PDE5A, RPS4Y1, SEC24A, NMRK1, HSPG2, MOB4, THAP10, KAZN, NAT8, HSD17B14, PHYKPL, IRX4, HNMT, PARD6G, LUZP1, SBDS, DIO2, GBP1, CD74, TRPC7, VWA3B, FRG2C, ZAR1, TRIM16, SPATA20, RHO, SLC35A2, ARHGAP36, DDX4, DLG2, SYT2, PPP1R13L, MEST, COL7A1, CHODL, HORMAD2, FGF16, PLAUR, GTF2H4, CCDC178, JMJD6, PBOV1, MYO15B, TRPT1, PDP1, BEND4, ABCA13, NBEA, DNAJB6, OIT3, SACS, AMDHD1, TMEM135, CLEC18C, IL5RA, BHLHE41, SFI1, SIX2, OR7E24, ALDH8A1, SERPINA4, UNC93B1, ZYG11A, EIF2D, DCDC2C, ZNF91, LGMN, ANKRD50, GALC, CLK1, PRX, TMEM51, RAP2A, GPX4, CLDN16, MYO1G, MOCS1, SOCS2, HOMEZ, SLC25A37, RAC2, SLC12A5, TUFT1, FKBP10, FKBP4, USP17L21, ERCC6L, PGM1, ZBTB11
Column: 41467_2018_5573_MOESM4_ESM.xlsx-DAVID_input-Unnamed_3
Caption: genes uniquely enriched in each cell type, we utilized Weighted Gene Co-Expression Network Analysis (WGCNA)**2**  Supplementary Data 2

Genes (513): CCNH, TENM3, SLBP, ZCCHC7, NUFIP1, TMEM150A, KNDC1, DLGAP2, GPRIN1, SPTB, DBF4B, ZNF850, GZMA, MMP16, ENPP4, DMRTC1, RBAK, ZNF20, GPR55, CLVS1, TTC39B, SPA17, F2, STAB2, SAP18, HEMK1, FRMD6, TMEM71, LPAR1, CSAG1, TRIOBP, KRABD2, SNX9, TBCK, ZNF275, HIVEP1, TSLIG3C, FBL, PRKCE, TCEANC2, RNF11, GSDMD, ZNF485, PKD2L1, CERS6, MYO1F, EEF1AKMT1, CDIN1, PRPH2, SLC5A10, MPP4, EIF1AX, CDC50B, BCAS2, GPR143, PENK, WDR3, TET3, ZNF280D, DLL1, CORO1A, CKAP4, SLC24A4, NEU2, CCDC125, HPRT1, URB1, MISO1, FGL1, STOM, DIO3, RPL4, GNB1L, SEZ6L2, CATSPERZ, RAB7A, FAM216B, CYP2C19, USP2, SGCZ, SSX2B, TAF7, NMD3, GJB5, TMCO2, KCNK1, TMEM221, KIF6, GGT1, MLANA, NIT1, NBPF9, ARMCX2, VPS36, OR2A2, ARHGAP21, ZNF214, ASAP3, AIMP1, CDKL1, CALD1, DEPP1, SOX7, CBFA2T2, ABI1, LY6E, ITGA9, TIMM8A, PTN, FAM220A, GEMIN5, ZNF222, HSF5, SOWAHC, GPR151, TTC3, ZNF805, UCK2, PRICKLE2, ANGEL1, RBMS1, C7, ZNF354A, MMRN2, MYO3B, PRICKLE1, RPS4Y2, MIXL1, TIGD1, GORAB, HEG1, LTB4R2, ALOX15, LGALS12, TICAM2, ZFP64, SKIL, RPL6, SPRY3, ATP2B4, TMEM200B, C8orf48, KLHL29, ADAMTS17, EEF1B2, PRMT7, RELB, CXCR6, MYBPC3, ITGA2B, CETN3, SEC16A, AKNA, ADARB1, YRDC, IGLL5, CYFIP2, MECOM, SLFNL1, SIGMAR1, HNRNPC, ZMYM1, TCEAL8, PLEKHG7, PIAS3, PNMT, ACOT2, MAMDC2, HES4, TRO, BOC, TARS1, ARHGAP9, TPST2, DNAJB5, SLC37A3, GPX7, ARHGEF9, PRMT6, B4GALT2, MRM1, MKNK2, PDGFB, IMMP2L, GDPD5, RGL3, GRAMD1C, TXNDC5, EDDM3A, ATP6V1B1, SLC25A33, EPHA8, TRAPPC6A, CD180, DCAF10, FIBIN, CNDP2, PTGDS, IPO5, TRIP10, ZNF319, ADNP2, PDC, RILPL1, CDT1, NTN5, ZNF451, WWC2, RRAD, PAOX, ARHGAP42, NLRX1, PTGER1, DCDC1, CNOT2, DPY19L3, RUSC1, PLCB1, NEDD4L, PEX5L, RNF113B, CFDP1, RPE, ZNF423, ZFP69, GXYLT1, ENTPD5, CLSTN3, DNAAF6, PDZRN3, RNF8, VLDLR, SNN, RPL24, PABPC4L, PLAC1, HRH2, SHE, WIPF1, C9orf43, IP6K3, TMEM41A, ALX3, CCDC78, ELN, C8orf33, C6orf120, ADCY5, AMN1, RESF1, FGFR1, ISLR, KICS2, NPM1, THBS3, ODF1, RDH16, LYRM1, UCP2, MYORG, AGRN, SLC2A10, TSPYL2, EMILIN3, PRDM5, FBXW8, GALNT11, SP140L, BIN2, CIITA, MAPRE1, MAK16, KCTD15, GNG12, EYA1, ZNF230, GHR, CBX1, DCAF12L1, DCAF5, FAM216A, NEDD4, PABPC4, ID2, ANO6, IDUA, KDELR2, FAM151A, TSHZ1, ACKR1, ATL2, PAQR9, DAW1, CCDC91, COG5, LDHB, ADGRE3, TRIM2, ADGRF3, SLC44A1, SLC4A7, LRRC49, NISCH, PRDM13, LAMB2, GRIA2, CCDC24, SREBF1, CERCAM, KLHL8, SOX11, RAI1, DMRTC1B, GNL3, SPTBN2, SCG5, THUMPD2, NRXN2, CEACAM21, SLC25A43, LIPG, GUF1, C1orf21, GTF2H2C_2, HNRNPDL, IRX1, LIN28B, ERBB2, ST3GAL6, PGAP1, SLC60A1, B3GNT8, TRIM39, HDAC11, HEATR4, PIAS1, ZNF268, FAM161B, SLC9A1, TLX2, PBX3, DNAAF8, RECK, ISG20L2, RPL10, FUT4, ABCG8, TRA2B, N4BP3, ZNF721, RBM44, GK5, MFAP2, VAX2, SPRY4, SIGLEC15, DLX1, TXNRD3, AXDND1, ETV3, VWA5B2, POFUT3, NKX2-2, GNAI3, SLC23A1, VSIG2, TMEM214, MRPL24, NXT1, SERTAD4, ANAPC13, MPEG1, PFN4, ZDHHC1, BUD31, PDZD8, ALAD, PER3, XKR5, PPIAL4A, ZNF622, TRERF1, STARD13, EEF1A1, FZD10, UNC13A, SNRPB, RPL5, TCEAL5, PKP4, TGM3, ACY1, ERVFRD-1, SRSF7, AGO3, P4HA3, ZNF732, TMEM107, OGFRL1, IL5, DNASE1L3, CCDC116, SEMA3F, RFK, USP46, IFNB1, FAM110A, CTR9, ZNF429, H2AC17, SAA4, EIF4A2, GSTM3, CAMK4, ZNF281, ZNF350, TAPBPL, TNPO1, SLC29A4, MANBA, GSAP, NLGN2, IFIT1B, APOBEC3C, TRAIP, SYCP2L, GCA, ACOT4, MMP21, RLIG1, CASP8, ZNF141, LRRC61, DET1, BMPR1A, CDC27, DAPP1, CD40LG, OR52W1, CTNNAL1, HCN4, GTF2H2, SRM, ZNF90, GBP4, USHBP1, GJB3, RFX5, NEURL3, AP3S1, SPATC1L, ZNF99, SDAD1, GGT5, VTI1B, GRIP1, TGFBR2, BTG3, DSE, CSRP1, RGL4, SMTN, ERI3, CAPN15, RIPOR1, SYT13, BRD2, RAB5A, CILP2, FOLR1, KLF9, KIF2A, TCOF1, KBTBD7, LRIG3, PAQR4, GOLGA8G, TP63, HOXA2, UAP1, SMIM13, DRC5, SCNN1G, RNF212, ZNF200, SNX5, RAVER2, C22orf23, RAB4A, HLA-E, CFAP119, CCDC7, RNF170, NEU4, RGPD8, SIRPA, MAG, SPRING1, GNAS, CCDC183, KCNJ4, INHBC, DOP1B, HOXD3, ERCC6L2, CALU, MYO1C, ZNF835, CLEC2D, FKBP5, STRADB, HOXB4, CRAT
Column: 41467_2018_5573_MOESM4_ESM.xlsx-DAVID_input-Unnamed_4
Caption: genes uniquely enriched in each cell type, we utilized Weighted Gene Co-Expression Network Analysis (WGCNA)**2**  Supplementary Data 2

Genes (624): IFT22, MACROH2A2, COX8C, TMEM132D, RBAK-RBAKDN, TTYH2, ATG2A, AGAP1, AWAT2, ZMYND10, HOXC10, KLHL1, LRRN1, PXDN, PRKAA2, SLC18A3, DCBLD1, LIMS2, AGPAT2, WNT7B, CRYAB, MUC17, GLRX5, PGLS, ALDH1A1, PGK1, TXNDC17, TCF7L1, GNLY, COL6A5, SYCE1L, ERLN, UTY, ADGRA2, IL20RA, ADAMTSL1, CALML6, EBP, EPHX2, FAM162B, PRUNE1, HLA-DPA1, CHRNB4, STOX2, GLT8D2, SMCO3, ITIH3, LAMB1, SNX31, WNK4, LOXHD1, DPPA2, PCDHAC1, PDE1B, SYTL1, ZNF467, M1AP, PLK2, CFAP92, FCGR2C, SIAH3, SLC37A2, SERPINE2, ZAN, ETFA, ACR, PTTG1IP, SMURF2, SCN10A, C5, LY6H, NOTCH1, SPDYE3, STYXL1, KDF1, PAIP2B, GFRA1, SAG, RNF121, C11orf16, CELF5, C20orf202, STMN2, ANKRD33B, NTM, LRRIQ1, KCNN1, SOD2, IQCF1, HTR6, FILIP1, NEUROD6, ACTN3, RNF215, HACD1, HRH4, PLEKHA8, KCTD8, PPP1R16B, GPAA1, TNNT3, FILIP1L, LENG9, L1TD1, OR6B2, HAPLN4, CASP5, GMNC, TRIM34, GEMIN8, CLBA1, CEPT1, SH2D3C, C2CD2L, RGMB, ERV3-1, CYSLTR2, SLFN12, NCKAP1L, FSCB, TPM1, HSPB1, GRK4, PPP1R3D, NME5, ENC1, CFAP91, DRD5, THSD4, SLC17A7, GABRQ, ACTA1, EIF1AY, PSAPL1, TANC2, TVP23C, SSH1, SLX1A, CNTN5, GABRA4, DNAJA4, ATP4A, MXI1, SCN7A, FGF20, CAPNS2, EPB41L4B, KCNH6, CELF2, NCALD, VSTM2L, PGA5, DHRS13, PXDNL, HTATIP2, SDHAF3, HEPN1, ZNF404, NRXN3, TMC3, PSMB11, ZNF790, SYN1, GLP2R, CIMAP1D, GIPR, HEBP2, SARDH, FAH, ZBTB38, HUNK, ADAMTS15, NUDT22, BTK, CBLN1, ST6GALNAC3, DHDH, ALDOA, DEFB124, PPP1R35, ATCAY, DGAT2L6, PRDM12, ABCC9, FMO1, ZNF205, USPL1, SLITRK5, LAMA2, DPF1, FCMR, RAB3D, CDKN2B, PRPSAP1, MMP11, ADK, IL32, CPA2, FBXW10B, PLCE1, TRAPPC5, SLC5A12, RNF125, RTL8A, SLC25A41, PMFBP1, DRAM2, NWD1, C4orf17, CCL8, TPPP3, SSMEM1, PDK1, NOX4, TTI2, SNAPC1, HEPACAM, CD164L2, ACVRL1, GLIPR2, WFDC5, FHOD1, CHORDC1, XRCC4, KCNN4, FAM184A, GPR83, SGMS2, SPARCL1, IFI30, ZMAT1, TG, RIPOR2, GASK1B, FBXW9, RAMP1, STAT5A, ROBO4, TP53I3, PPP2R2B, LRAT, CYTH4, FBF1, SLC38A9, MORN1, MIMS2, DUSP7, PRSS55, PAQR8, STARD3NL, GTSF1L, SEC16B, PTPRB, FOXC2, SHBG, RNF150, C2CD4B, OR1G1, DDI2, SRCIN1, GRB14, ADAM33, PROCA1, TAT, IKBKG, EFCAB12, MPP1, DOK3, PBX4, PTPRJ, PRICKLE3, LRRC43, SRMS, IQGAP2, PKDCC, RCE1, RAB9B, GLI4, UQCRB, KRTAP3-2, THSD7A, SACK1F, VKORC1, ACACB, SLC1A7, AFMID, CCDC34, SCN8A, ZSCAN2, RGS3, ZNF730, PEDS1-UBE2V1, DORIP1, FBXO42, SLX1B, MACC1, COQ4, APOBEC4, PLXNB1, RGCC, PARD3B, REM1, HPS6, STAMBPL1, STXBP6, KATNB1, MOSPD1, GDPGP1, SCNN1D, PMP22, FEZF2, GBX2, ACSS3, FAM20C, TDRD1, NUDT4B, TMEM40, MAPK4, SLC46A3, STEAP1B, TP53TG5, DOCK5, LCN1, CDCA7, DNAI2, ARHGAP26, SLC9A5, ZNF670, TPRA1, MGAT4B, PLD5, GPR150, LRCOL1, FAM90A7, ACOX2, ADH6, FTCDNL1, CLCNKB, KHDRBS3, TRAFD1, PEG10, KIFBP, PRDX2, CHGB, CER1, CENPV, TSPAN2, TSPAN18, CABP7, CDC20B, XKR3, TFR2, TMEFF2, PDGFA, GMCL1, MEX3D, DKKL1, NAALADL2, GRHL2, INIP, RPL36, CTAG2, SPATA24, CTCFL, EHHADH, MED16, TLR2, GNA14, STX8, CNN1, HIPK4, SPMAP2L, RSPH1, KCNIP1, TYW1B, SMN1, PIAS4, AP2S1, PHLPP1, CHEK2, FOXN4, CEP19, VMP1, CST7, DEPTOR, OMA1, BORCS8-MEF2B, TRIM11, COX17, VGLL4, OXT, KLHL5, EPB41L2, MAGED4, NPBWR1, TALDO1, NR1H4, TRARG1, ATP2C2, RXFP2, HOXC5, CNTNAP2, CLDND2, ADAMTS19, C5orf52, KCTD5, DCP2, SLC25A2, PLOD2, FREM1, ZNF277, NCKAP5, TIGD5, GALNT14, APLNR, PLP1, FANCB, UTS2R, ANXA8, S100A5, RGS7, EFNA1, SLFN13, HES2, KCNK15, PODN, DMRT2, TMEM176A, GSDMA, E2F1, TUSC2, ZC3H10, FLNC, CLUL1, EFNA2, HLA-DMB, KCTD13, LRRC3B, CACNG7, HIF3A, PRKCZ, C19orf33, VILL, CIB1, TMEM141, EPCAM, SLC2A6, EXOC3L1, APOBEC3F, CLIP2, FREY1, AKAP4, MACROD2, LYSMD1, HES5, HYDIN, RERGL, PVR, TXLNB, LDB1, SPACA9, SFTA2, NPR3, ZBTB25, DZIP3, DMRTA2, C22orf15, ATP5IF1, POU2F2, MYOM1, DNAH3, CD200, GRN, ASAH2B, DENND2A, IL1RAPL1, C5orf63, TXNDC8, NOSTRIN, OLFM2, FBXL16, SMPD2, INSR, TSHB, TSPO, RHPN1, CTRB1, BNIP3, MAPK8IP2, SIK1, OR7D4, C4orf46, CCL2, ARF5, CTF1, LYPD6, LHX6, EMB, BCKDK, MYL1, ANKRD53, GUCY1B1, EVPLL, NDUFB1, GJA3, ZNF233, TMEM235, HS3ST5, PBLD, NOTCH4, ARLN, AIG1, OR10G3, KIAA0319L, NUDT7, TIGD3, TMEM144, REPS2, GIPC3, NOD1, GUCY2C, FOXA1, MCTP2, CFAP97D1, MIEF2, GPR171, PRR12, MIDEAS, NKX3-1, SLC5A11, SLC18A2, UPK3BL1, DENND2B, C3orf49, LOXL3, ENPP6, MCL1, MIEN1, CRISPLD2, GPR32, CDH22, BIN3, ZNF285, CSMD3, PARP10, USP26, RSRP1, AKAP17A, PRKAB2, LYRM4, TAS2R39, LRRC70, KLHDC4, SHKBP1, EPS8L2, ST6GALNAC5, ZNF525, CANT1, GAPDH, BTG1, KCNIP3, TMEM217, NFU1, ZBTB8B, CDKN2D, TMEM139, MICB, TXNIP, HOXC11, TSC22D3, NME1-NME2, PLPPR2, GDPD3, MFGE8, TCEAL9, S1PR3, VASH1, IFITM1, CA10, ZDHHC2, RHOG, RPL3L, FAM162A, LYN, TUBA3E, SPSB3, CITED1, LILRA6, PLCB2, RSPH3, PRSS38, NICOL1, C8orf58, TEX55, EBF3, CPO, TMEM74, PABPC1L, MDK, HSFX1, SLC25A10, ARHGAP18, SLC35D3, METTL21C, SPMAP2, POLR2E, HSPB7, SLC6A16, VAT1L, SEMA3B, IZUMO1, ZNF627, TRIM69, ANKRD30A, IQCC, C1QTNF2, EN1, RNF5, SLX9, PYDC1, ADPRM, EPHB6, C1orf56, RNPEP
Column: 41467_2018_5573_MOESM4_ESM.xlsx-DAVID_input-Unnamed_5
Caption: genes uniquely enriched in each cell type, we utilized Weighted Gene Co-Expression Network Analysis (WGCNA)**2**  Supplementary Data 2

Genes (274): RASA2, MS4A2, FOSL2, OPTN, RETREG1, ATF2, EIF4E1B, IRF7, PC, MS4A10, GJC2, TRMT2B, PCDHA3, TNN, SIGLEC9, SERPINA10, PLSCR3, MAPK3, RORA, CDH7, BLOC1S3, LGALS7B, KIAA1328, GABRG2, CPNE4, ZCCHC2, EGR2, FBXW4, SAMD4A, TXNDC2, SPACA3, DENND10, EPB41, WTAP, SLC16A10, HELZ2, TPTE2, CHMP4C, RAB42, ZSWIM9, CFAP43, SLC2A2, SRD5A1, PMAIP1, UGT2A3, PTGR1, NXPE1, HDC, TTC31, ARG2, ARHGAP25, COA8, CYSRT1, TBC1D2, ZNRF1, ARFRP1, VN1R4, AMN, TBX10, ANKRD65, C3orf18, NFKBIZ, FOXH1, PLPPR3, CAST, DECR1, C2CD4A, CTU1, KLHL7, ADGRE1, URGCP, P2RX1, TMEM106C, LMLN, LYVE1, CYP21A2, ZSCAN4, ARL6IP5, EVI2B, KIF3C, ANHX, PTPRS, CYP26B1, LIAS, GAL3ST3, CCL27, CST6, CLIC5, TSSK4, WNT9A, GABRP, CYP2U1, LY9, NCF2, GLRX, HOXC4, PLEKHF1, MXD1, ENKD1, PTPRK, BTG2, KIAA2013, PKIG, RNF148, LBX2, SLC27A5, WNT6, PRB3, MUC1, CDK19, TGFBI, FOLR3, MOB3A, POU2AF1, DLX3, B2M, TBX21, PLGRKT, DLX4, KCTD21, FRAT2, FCGR3A, TRPM6, SNTG2, NOD2, LTK, AKR1B1, MOBP, NPAS4, EME2, BTN1A1, COL8A1, SMTNL1, MYG1, DNAL4, MPC1L, LPIN3, FAM81A, GPR37, DTNBP1, LDHA, CTSG, BZW2, OR2H1, SLC44A5, SSC4D, LGI3, NNMT, L3MBTL4, KLRK1, SLC30A2, PNPO, SUSD1, ZNF724, RIMS3, IL23R, GDPD4, FUCA1, TSPAN14, SERGEF, IFITM2, SLC16A7, WNK2, CHCHD6, SSX3, ODF2L, TREML4, LILRB2, CYB5R3, TLR8, CDK15, PPP1R26, TMLHE, CDH24, C1orf50, TMEM200A, AQP9, GPR160, SLC25A21, DRAM1, ETV3L, NTAN1, ZFY, SLC25A35, PPP1R2B, ESPNL, ADGRA3, FAM221B, TMEM270, TBC1D10B, LACC1, IGSF9, MSX1, ZNF619, CEP164, MS4A4A, SLC16A11, RNASET2, TEX29, C18orf32, FRMPD4, MCM5, CHRNE, PODXL, ICA1, RAB3C, GABARAPL1, CD79B, ZNF48, GLTPD2, FIGNL2, RMI2, CCR6, ELMOD1, CALB1, VTCN1, RIBC2, OR4F21, LNPK, DOK6, RIPPLY3, CPNE7, CABLES1, CTSZ, DACH2, ASPHD2, IGSF3, PRDM6, MAPK14, SPINDOC, FYB1, LIPM, ASTN2, LIPH, OSBPL5, PPP3CC, MOB2, BID, SPMIP6, USP20, RTN4RL1, TREML2, SLC22A15, BTLA, AMDHD2, UBE2O, IGSF9B, ATP4B, YPEL2, H3C1, KLRC3, HVCN1, AQP6, SGPP2, VSX2, SRD5A3, CYB561, ZGPAT, NR1H3, SIGLEC7, CIMAP1A, GLIS1, CCDC175, CLMB, AIF1L, MACO1, PRB4, NPTX2, SH2D2A, USP53, SNX10, SNAPC4, FOXP1, FCSK
Column: 41467_2018_5573_MOESM4_ESM.xlsx-DAVID_input-Unnamed_6
Caption: genes uniquely enriched in each cell type, we utilized Weighted Gene Co-Expression Network Analysis (WGCNA)**2**  Supplementary Data 2

Genes (481): HEATR9, MTERF2, NXNL2, SFTPA1, KCNK7, CEACAM1, SOX8, CENPQ, VSIG1, ARL14, ADCY7, LRRC32, SLC25A45, MAGOH, NLRP9, ALB, SRRM5, PABIR2, ZNF530, TEAD1, MAPK8IP1, NXN, PLAT, SELENOP, FSIP1, UQCC6, ZNF829, PLIN4, ZBED11, LDOC1, H2AC20, ACYP1, DYNLT4, PHYHD1, MORN3, ZNF408, CNTROB, ZNF678, FOXO4, SEC31B, STX16, STRC, MCM8, ASGR2, SPDYE6, ZNF709, SERPINF1, ANKRD40CL, MASP2, DKK1, CXCL3, LAMB4, COPZ2, DSPP, GDA, ARRB1, GADD45A, ST8SIA4, KCNA7, CD40, LEPR, SHB, TEX14, SNIP1, GGN, NRG1, HERC5, ZMYND12, WFDC1, EXTL3, SLC22A16, ASGR1, PRKCG, LRRC37A, BMP7, TTLL2, COL15A1, RAD52, FAM209B, ARRDC4, ADAMTSL5, AASS, NAP1L5, TMPO, TMEM74B, ATAD3C, PTGS2, HCRTR1, SLC1A2, SH2D7, SLC44A3, TCAF1, ADAD2, SALL1, NMT2, IGFBP4, PRG2, SNX22, IL1RAP, MIP, PSD2, GBGT1, BICDL1, LUM, CFHR4, CCNB1, CEBPD, DDX39B, PPIH, CMC4, WDR97, MMP10, CADM4, SLCO4C1, POLA2, RNF39, FAM229A, GOLGA8O, AGBL5, OTOA, CDRT15, PAXX, SLC52A1, GDPD1, CTXN1, PANK1, TEDC2, HOXA4, LXN, GMNN, SLC2A3, HAND2, HSD11B1L, STEEP1, RMDN2, AOAH, SLC3A1, ZNF534, CARD6, PIMREG, GPR158, ADRA1B, ARHGEF28, MAP3K8, FFAR3, KRTAP5-1, INTS12, INHBA, WNT11, XPO1, ADRA1A, OR7D2, ATP5PO, CCND3, SLC12A8, CEP70, APOBEC3G, MUC6, PER1, HMGN3, SSTR2, NUGGC, PKIB, RNASE6, PLEKHG3, CEBPB, PARVG, FRG2, GNG2, PRKACA, PAN2, BMP3, ZNF362, KIAA1614, IL15RA, CLDN18, CACNB3, GRM6, ANKRD61, TMEM52B, CSF3, CRIP2, POU5F1, FKBP9, FAHD2B, VIM, PCSK6, MRPL11, KCNJ15, PRKAR1B, CSTL1, CDC42EP2, SEMA4C, IRAG2, TMEM25, GOLGA6C, ANGPT2, SKA1, MAS1, SLC38A8, UGT8, ANKS1B, CCDC28A, PON1, CHURC1-FNTB, IFNL4, PHF7, EEF1A2, PRKG1, CD6, LRRC15, CTSH, USP1, CDH26, CENPM, MTCP1, CLEC2B, CEP41, DNALI1, ATP8B1, GPR176, APBB1IP, RGS2, SLC15A4, RIPOR3, SOX18, EPSTI1, NDNF, FBP1, GBF1, PARP2, WNT5B, MOG, ST3GAL3, BTBD3, ZDHHC19, QRICH2, JAKMIP2, A1CF, IQCK, SOX12, IL17REL, FLVCR1, NMNAT3, PFKFB3, FHIT, CTNNBIP1, ZNF177, FCRLA, EDNRA, COQ3, RAB43, HAUS2, NUBPL, CEP85L, RNF19B, SH3RF3, SYTL5, DACT1, CC2D2B, IL18RAP, GNAT2, DUSP15, CFP, CYP2F1, CXCL6, CGREF1, MAP3K14, ZNF257, BEAN1, TMEM119, XTBD1, CHRNA9, ANGPT1, VAMP1, CNIH3, LRRC18, SLC17A5, HLA-DQA2, ZNF551, LRCH4, HS3ST2, FLT1, GRAMD1B, ANXA3, PP2D1, SLC7A10, TYMS, ZNF211, PHIP, ANPEP, FAM20A, C14orf93, VIT, TTLL10, TBX22, LRFN1, LHPP, PLEKHA5, CFD, MICOS10-NBL1, PON2, CCND2, PCSK1, TRIM74, RAB4B, AQP7, FGD6, RASSF5, KYAT1, ENO4, FDXR, ARHGAP44, DUSP21, TMEM151A, B3GALT1, CLASRP, FRS3, ZP3, AGER, JARID2, DHPS, CBARP, HOXC6, SPATC1, H2AZ2, ANP32A, HMGN2, MXRA8, NRIP2, GAPT, ZNF519, ZNF267, LDHAL6B, SALL4, GPHRB, EPHB1, CEP72, STAG3, PTTG1, KIF23, SCML1, NDC80, THOC6, SMAD7, NUDT16L1, ARHGAP11A, TMEM116, CCNF, EFHD1, SLC25A27, PID1, EGLN3, PSENEN, PIK3R2, CCL17, CKAP2L, TREH, ARHGAP45, PMS2, GSTT2, AREG, ZNF256, SSX7, FAM186B, PNMA2, DRAXIN, FAM156A, SERPINB7, MAF, COTL1, ACSL3, TECPR1, SPATS2L, ARMH1, HSFY1, PRRT2, C6orf58, PRG3, SIDT2, MACROD1, NLGN4Y, INA, FMO3, H4C13, ZNF77, ATAT1, IL27, HOXD13, ALOX15B, SLC39A12, THNSL2, OSTN, CYP2E1, CPN2, EYA2, FFAR4, SPATA2, UBE2E2, SERPINB9, ZNF304, RNF207, NLRP3, PF4V1, DNAH14, CLDN14, ADAM28, CCSAP, HLA-G, SPATA17, TYMP, KCNA4, ACER2, GAB2, CCDC14, KRTCAP3, STK32B, CXCL1, NUP210L, CATSPERT, GAD1, FAM222A, ITGB3, CDRT15L2, CHAF1B, GGH, SLC47A2, ZNF433, NDE1, MCF2L2, ACSM3, SLC6A7, PRSS53, HMGCS2, GDF9, RFNG, BCL11A, C10orf95, HAUS3, FAM227B, RIPK2, ODAD3, NDRG2, NAGS, SUCNR1, RND1, ADM, C18orf54, NSD2, CXCL2, LAGE3, TP53I11, P2RY12, MUC22, SLFN5, SLC38A5, OR51B4, AURKC, KCNRG, CDC25C, FSCN3, ZBTB3, TLE5, PHACTR2, KNSTRN, CALCA, OTULINL, VAMP8, MAP4K1, ICAM4, RFC3, SAMD7, PEBP4, SLC35E2B, SLC39A5, SLC26A9, UNC13C, CCKAR, GABBR2, ITPK1, TRPM1
Column: 41467_2018_5573_MOESM4_ESM.xlsx-DAVID_input-Unnamed_7
Caption: genes uniquely enriched in each cell type, we utilized Weighted Gene Co-Expression Network Analysis (WGCNA)**2**  Supplementary Data 2

Genes (213): MED25, SPNS2, PLA2G4E, LY75, MPP2, PCGF2, SMIM9, BRD3OS, ASCL5, PCSK5, DNASE2B, LAT2, PLEKHD1, GLRA2, MS4A6A, C4BPA, TNS4, IYD, THRA, UBXN2B, CPNE6, IL4, CKMT1B, CHST5, BFSP2, SULT1A4, IMPG1, SLC60A2, RREB1, EFEMP1, PXT1, NUDT8, GC, IQSEC3, SFXN2, LGALS2, AQP5, CD37, TULP1, ACTL10, CPLX1, SFRP1, CBLC, DMXL2, AP1B1, SEPTIN4, CTAGE1, ATOSB, GJB7, ZNF608, PPM1N, ZNF419, STPG3, ACP4, PPIP5K1, LYSMD4, SULT1A3, KCNE2, TCHHL1, RP1, CASTOR1, POMGNT2, NPFFR1, LARGE2, SCUBE2, ERICH6B, ETFBKMT, BLOC1S5, AKR1C3, PDE9A, IL18BP, CD22, FER1L6, CTAG1A, MGMT, LNP1, MPPED1, MAN2B2, GRIA3, PZP, DRD1, ITM2A, FXYD7, ADD3, PDGFC, NRG4, LMX1B, SFTPD, NME9, CPZ, ZNF98, CCDC33, DPF3, ACAD10, CASP12, ZNF813, SORBS3, ALDH1L1, IGF2, CDC34, GP9, MAOA, LRATD2, PTCHD3, SMCO1, IL18, DBN1, SH3PXD2A, RGS8, PSME1, ZNF681, LLGL2, MT1M, AGTPBP1, RTN4R, CNTN2, SSX2, SLAIN1, CCDC74A, FAM131A, FMO5, P3H3, RP1L1, ZSWIM2, FGF23, METTL27, CDH17, PCDHA13, VSIG8, KCNK9, IFNA13, RBM43, GPX8, TAS2R42, NRCAM, TPBGL, ABHD10, APBB3, KRT16, SPDYE4, RPH3A, KCNK13, CTAG1B, RSPO3, LEKR1, IFIH1, USP17L2, CALY, FGD3, VTN, HSD17B3, LPAR2, EXD1, MZT2B, GPC4, SMAP2, MAMLD1, SLC44A4, KLF14, GUCY2F, PRSS27, DEF6, TBPL2, H2AC7, NIBAN3, C4orf36, CPLX2, KLF13, LRRC3, CFAP300, H2AB1, PCDHA2, PGF, PNPLA2, PLPP7, GPHA2, AIPL1, KCNH3, SYCP3, ARRDC5, RAB33A, RIOK3, C20orf203, FAM110C, CLCNKA, MESP1, SLC6A15, RHBDL1, SEC11C, C1orf210, H2AB3, CCN1, AKAP14, FOXP3, GOLGA8F, ALOXE3, KDELR3, SALL3, FGF21, GPR146, SPATA31D1, STK31, CBL, C4orf33, CCL25, VPREB3, AKNAD1, EFEMP2, IL17F, RASGRP4, SMIM18, DENND1A, GPC3
Column: 41467_2018_5573_MOESM4_ESM.xlsx-DAVID_input-Unnamed_8
Caption: genes uniquely enriched in each cell type, we utilized Weighted Gene Co-Expression Network Analysis (WGCNA)**2**  Supplementary Data 2

Genes (523): EFHD2, TPPP2, LMOD1, COL5A2, LBH, PLLP, MFHAS1, SAMTOR, FKBP7, PROK2, SLC39A13, BTNL9, WWC1, MAGI2, TEX9, PCDH20, LRRC46, UMODL1, C7orf57, C1QTNF5, PLK5, GDF7, CASP4, UBC, PPDPF, TTC9B, RAB23, PDGFD, HASPIN, ZC3HAV1, E2F5, TSPAN9, DNAH10, ZCCHC18, CTSK, PLSCR4, TRIB2, ZNF343, ASB10, PLAAT4, FAT4, CDKN1A, NKPD1, CRMP1, TBC1D2B, LAMC2, C16orf95, FNIP2, PROM2, GLP1R, TLCD2, H4C16, OAS2, ZNF140, RBM7, GPRC5A, MRC1, HAND1, ACKR5, ARL8B, BCAR3, SIX3, WNT8B, CGNL1, MBNL3, ABLIM1, TBC1D12, CPA6, FOXF1, EDAR, BTN3A2, ABCA10, DLC1, HCN3, CPB2, SLC22A1, KCNV2, GRPR, CRTC1, CAPN6, NKIRAS2, FBXO15, ZNF84, ZMYM5, IRS4, ZNF438, TTC7B, ADAM9, BRS3, RASL11B, LARGE1, USP54, ACKR4, RCBTB2, NUP153, PSPN, MTHFD2L, KIAA0825, CADM1, FEV, TEX22, CCDC88C, ZNF560, AQP1, TRAPPC3L, IL17D, OR4F6, LANCL3, PAK6, NCS1, SMARCC1, SRGAP1, PKP2, KLHL14, HECA, ABHD5, PLAAT1, HSH2D, HBE1, RLF, ITGBL1, HCCS, SNCAIP, BMPR1B, SPATA18, TTLL5, RIBC1, NTF3, ARMH4, ZDHHC9, CTLA4, DIPK2A, APBA2, GRK3, RSRC2, IRF5, RAPGEF1, TRAF4, ABCA12, TBX18, DUSP6, PIP5KL1, MBNL2, SPTSSB, SLC22A8, MAGEL2, AGPAT3, SHF, TMPRSS12, PEAK1, RPL21, PRKCQ, CEP89, ASPH, EDA2R, FLRT2, GARNL3, SCRN3, DNMBP, XAF1, GRIA1, ATP2C1, SIK2, SFN, FGA, KCNG3, DDX21, RUSC2, KCNK10, CCKBR, NPDC1, LDLRAD1, NXT2, ZNF574, EVC, KIF4B, ZDHHC23, PNPLA1, TIMP2, CFL2, ARSJ, MEIOB, ADCY10, HFE, OR4D1, SCX, SH3GL2, RAB3IL1, TUBA8, SH2D5, B4GALT5, NRIP1, ZNF227, FBXO48, CACNA1C, RNF19A, RAP2B, EEA1, SCG2, HAO2, DCAF4L1, DGLUCY, FBLN5, HAS1, MAP3K12, DSCAM, RSAD2, ZNF365, ANK2, BAZ1A, ZDHHC14, THBS4, CDHR3, ADAMTSL2, STYK1, TICAM1, MAST1, DNAH8, DDHD1, CRYGD, PDE8B, HK2, SIRT1, RABGAP1L, SLC9B1, DGKI, DPYSL4, PGAM2, GYPE, CAMKK2, OVOL1, NOLC1, FAS, MBD5, WNT3, TBATA, GLYATL2, PIPOX, SLIT3, KRTAP5-10, ADAMTSL3, F2RL2, ERN2, IGFBP5, PROKR2, HSP90AB1, MLN, CTPS2, GRIK1, PLXNC1, ATP5MC2, LIFR, BTBD8, ADRA1D, WFDC13, TGFBR3, FGF10, RALYL, GINS3, ANKRD29, KRT81, DNAJB8, HIVEP3, ERP27, NPIPA2, USP17L18, ZNF443, FOXQ1, IRS2, AFDN, TMC6, PABPC3, GCOM1, DRD4, ITSN1, WDR90, DOP1A, GNA13, NHERF4, MAN1A1, BLM, AGAP4, GPR135, NAF1, TSC22D4, OPALIN, MCTP1, PROKR1, ABRAXAS1, SERPINF2, SH3BGRL2, PLEKHA6, BPIFB4, FER, STING1, BMP2K, ZBTB8A, HSPA8, SPSB1, CD70, TMEM204, PIWIL1, FAM53A, EPHA6, ANKRD44, ZGLP1, EPHA2, IGBP1, MX2, PNKD, HRCT1, TNXB, CTSO, DISP2, EGFL7, PWWP2A, DENND4A, PXDC1, LHFPL2, STOML1, ALKBH7, PLPP1, MAP1LC3C, CALHM6, C11orf97, ZBED3, DCLRE1B, TP53BP2, STIP1, KLRB1, MREG, SUGCT, DBNDD2, SLC39A11, AK3, ECE1, EN2, ABCC6, ELOA2, ALPK1, HHEX, IL13RA2, DPYSL2, PLXDC2, CEMIP2, NUAK1, LAG3, HNF4A, CHRNA5, ADGRG2, SECTM1, RPL27A, GEM, SNUPN, DEPDC4, ATP8A1, DENND5A, CRYM, CNTNAP3B, TTR, SPINK6, JAM2, APOL3, PRR16, CCSER1, RCCD1, H1-4, OR5B21, SLCO4A1, PURG, MCC, ROBO1, DLGAP1, KIAA1586, DUOX2, NANOS1, SLC16A1, BICD2, CDKN1B, LHFPL6, NPIPA5, SPIDR, PTGDR2, VSIG10L, HSPA4, NEK11, KCNB2, MAP4K4, TFEB, LEFTY2, MCF2, DNAI7, CHD3, NXPE2, CDCP2, GPR174, GALNT12, EIF3E, TIMP4, AZIN1, DAB2, RYBP, PRDM2, KIRREL1, TSPAN4, NETO2, STMN3, LRRC69, RPP25, LIMCH1, MRTFA, ITGA2, HTRA4, PARVB, ETS2, TNFSF9, STX19, HS1BP3, C17orf67, MINAR2, WASF1, DIRAS1, PTGER3, INSL3, PRRX1, CCDC57, MAP3K7CL, TBC1D10C, CAMK1, LRRC75A, RFPL4AL1, COL12A1, NLRP11, CTTNBP2, CAMK2D, FAT2, DSEL, ARL13B, FBLN1, SNAI1, PRKCSH, ACOT9, HDGFL2, LRRK1, KLHL35, SPIN2A, CPEB2, LONRF2, PLPP3, ELL, JMY, RNPEPL1, NR1I2, ABI3BP, TRPV2, JPH1, KCNJ12, PSD, BMPER, OSR2, GALR2, MYOF, ODAD2, PAF1, CDC14C, LURAP1L, MAP7D1, CACNA1G, TMSB4Y, TNIP3, CFAP161, AHNAK, SLC18B1, LACTB, PRG4, TMPRSS11D, C20orf173, CDKN2AIP, SASH1, PEA15, FGF13, DDR1, BAG2, ANKRD6, PLD2, TAB2, GNG11, EHBP1, FABP3, H6PD, ZSWIM5, B3GNT2, NIBAN1, SHCBP1L, MAFB, BMPR2, SH2B2, NDUFA7, ZBTB35, CYP7B1, ARPIN-AP3S2, SGK1, ITGA11, P4HTM, NRG2, PPTC7, CMPK2, GAL3ST1, CHSY1, TLE3, SSTR1, KLF16, ZNF512B, ATP7B, RGPD4, CDX1, FAM43B, TTC28, GLIPR1L1, ART4, C2orf72, CHD1, GRTP1
Column: 41467_2018_5573_MOESM4_ESM.xlsx-DAVID_input-Unnamed_9
Caption: genes uniquely enriched in each cell type, we utilized Weighted Gene Co-Expression Network Analysis (WGCNA)**2**  Supplementary Data 2

Paper: PMC6128860 (part 4 of 7)
